Paper: PMC8855587
Gene lists read by software from the paper's tables and supplementary files (Rummagene). Names were converted to human gene symbols, whatever the organism studied; row order is not kept.

Column: 12915_2022_1252_MOESM2_ESM.docx-1-Gene
Caption: order to correlate between receptor complex formation and signaling, we conducted signaling studies in U**2**  Additional file 2: Table S1. Expression of TGF-β superfamily receptors in U2OS cells. Table S2. Sequences of the primer pairs used for RT-qPCR of each receptor gene
Genes (7): ACVR1 ACVR1B ACVR2A ACVR2B BMPR1A BMPR1B GAPDH
